Paper: PMC8121583
Source: Rummagene, which extracts columns of genes from supplementary tables. Genes are given as human symbols even where the study used another organism, and not in the table's order.

Column: 8817502.f1.docx-0-Gene_Symbol
Caption: Supplementary Materials include 4 tables. Supplementary Table 1: analysis of the associated variants on tissue expression. Supplementary Table 2: allelic and genotypic frequencies in the European populations of the 1000 Genomes dataset. Supplementary Table 3: distribution of rs11780592 EPHX2 polymorphism genotypes in different stages of diabetic CKD. Supplementary Table 4: association of rs11780592 EPHX2 polymorphism with ox-LDL and cIMT among different stages of diabetic CKD  Click here for additional data file
Genes (5): CHRNA2 PTK2B SCARA5 EPHX2 CCDC25
